Source: Rummagene, which extracts columns of genes from supplementary tables. Genes are given as human symbols even where the study used another organism, and not in the table's order.

Genes (5): SERPINA4, SERPINA1, PI3, SERPINB5, SERPINB1
Column: pone.0169182.s001.docx-0-Nº_of_Plant
Caption: were exclusively found in Pichicuy; 93 occurred in Maitencillo and 24 in La Puntilla (**S1 Table**)  Allelic and genotype composition in Lessonia spicata.Data of allelic and genotype composition of different samples from the three studied populations of L. spicata. H: Holdfast, B: Basal stipe, M: Medial stipe. L: Lamina.(DOCX)  Click here for additional data file

Genes (5): PI15, SERPINI1, SERPINB13, PI16, SERPINI2
Column: pone.0169182.s001.docx-2-Nº_of_Plant

Paper: PMC5325190
